Source: Rummagene, which extracts columns of genes from supplementary tables. Genes are given as human symbols even where the study used another organism, and not in the table's order.

Genes (19): AFF3, ANKRD53, ARHGEF3, CARM1, CASZ1, CRTAC1, DUSP18, LMTK3, PRDM16, RBM19, RNF186, SLC22A1, SUSD5, SYT2, TMEM170A, TPST2, UROS, ZNF414, ZNF775
Column: fgene-14-1267053.nxml-TABLE_1-Symbol

Genes (36): AFF3, APLN, ASB1, BMP2K, CDC42BPA, CNIH3, DST, DTX4, EEPD1, EFEMP2, EGR3, ENO1, ERG, FAM20C, FLNB, IFT54, ITGA11, MMP16, MXRA5, NUBP2, ODAD3, OSBPL10, PACS2, PASK, PRG3, PXDN, RNF39, RTL6, SLC2A11, SLC4A3, SMTN, TEAD4, THAP4, TPCN1, TPO, VOPP1
Column: fgene-14-1267053.nxml-TABLE_2-Gene_symbol

Genes (48): ABLIM2, AFF3, AGO2, BMP6, CACNA1H, CAMK2B, CARM1, CASZ1, CCDC88C, CDK5RAP2, CHCHD6, COL4A2, COL5A1, CROCC, CUX1, DEPDC5, FNDC1, FOXK1, FSCN2, GABRA5, GGT1, GLCCI1, GLG1, ICE1, INTS1, JAG2, KAT2B, LRRC55, LY86, MARCHF8, MGLL, NAXD, NFIX, PES1, PPIL2, PPM1H, PRAME, PTPN7, PTPRN2, RAI1, RARB, RGS3, SEPTIN9, STARD10, TBL1X, TEP1, TTC7B, WWOX
Column: fgene-14-1267053.nxml-TABLE_3-Unnamed_0

Genes (28): ARHGAP25, ARHGAP27, ARHGAP32, ARHGEF10L, ARHGEF16, ARHGEF19, ARHGEF2, ARHGEF3, ARHGEF4, ARHGEF7, ATP13A2, ATP1A3, ATP1B1, ATP2B2, ATP2B4, ATP6V0D2, ATP8B1, ATP9A, CACNA1I, CACNG5, GPR37L1, GPR50, GPR62, GPRC5C, MYBPC2, PPP1R3F, PTGIS, PTGS1
Column: fgene-14-1267053.nxml-TABLE_4-Family_of_genes

Genes (6): ARHGAP23, ATP11A, CACNA1C, GPR26, PPP1R18, PTGIR
Column: fgene-14-1267053.nxml-TABLE_4-Symbol

Genes (24): KCNK13, KCNK5, MAP7D1, MAPK8IP3, MYH14, MYLK4, RGS6, RGS7, SLC13A5, SLC20A2, SLC22A31, SLC25A5, SLC29A3, SLC39A11, SLC41A3, SLC43A1, SLC45A4, SLC49A3, SLC4A3, TMEM145, TMEM170B, TMEM200C, TMEM86B, TMEM88
Column: fgene-14-1267053.nxml-TABLE_4-Methylation_status

Genes (8): KCNA1, MAP2K6, MAP3K15, RGS3, SLC25A42, TMEM132A, TMEM169, TMEM184A
Column: fgene-14-1267053.nxml-TABLE_4-Family_of_genes_1

Genes (18): AFF3, AGO2, CACNA1H, CAMK2B, CCDC88C, CDK5RAP2, COL4A2, COL5A1, CUX1, KAT2B, LY86, NFIX, RGS3, SEPTIN9, STARD10, TBL1X, ZMIZ1, ZNF75D
Column: fgene-14-1267053.nxml-TABLE_5-Gene_symbol

Genes (289): ABLIM2, ACOX3, ACSF3, ACVR2B, ADAMTS17, ADAMTS4, ADAP1, ADCK1, ADGRA2, ADGRB3, AFF3, AGAP1, AGO2, ANGEL1, ANKRD53, ANO2, ARHGAP30, ARHGEF10, ARHGEF16, ARHGEF3, ARHGEF7, ARSB, ARSG, ASAP2, ASIC2, ASIC3, ASPG, ATP11A, ATP1B1, ATXN1, AXIN1, B4GALNT3, BAHCC1, BAIAP2, BEGAIN, BMP6, BOK, C1QTNF2, CACNA1C, CACNA1H, CACNA1I, CACNG3, CAMK2B, CAPN15, CARM1, CARS1, CARS2, CASZ1, CBLN2, CCDC85C, CCDC88C, CDC42BPB, CDH13, CDH23, CDK5RAP2, CDPF1, CHCHD6, CHGA, CLIP2, CMIP, CMTM7, CNDP2, COL11A2, COL13A1, COL14A1, COL4A2, COL5A1, CPZ, CREB5, CRLF3, CROCC, CRTAC1, CRTC1, CSTF2, CTBP1, CTNNB1, CUX1, CYB5R2, DACT2, DCDC2C, DCLK3, DCUN1D2, DDX17, DEPDC5, DGKD, DHX32, DNM1, DPP6, DPYD, DTNBP1, DUSP18, EEIG1, EHMT2, EIPR1, ELMOD2, ENTPD8, EP400, ERMARD, ESPN, FA2H, FBH1, FBLN2, FBXO41, FBXW5, FNDC1, FOSB, FOXK1, FRMD6, FSCN2, GABRA5, GATA4, GFOD1, GFOD2, GGT1, GLB1L2, GLCCI1, GLG1, GPC1, GPR143, GRID1, GRM4, GRTP1, GSE1, HDGFL2, HIC1, HLX, HMCN1, HMG20B, HNF1A, ICE1, IDUA, IFT54, INTS1, IQSEC1, IRF9, JAG2, JARID2, JPH3, KAT2B, KBTBD12, KCNH8, KCNK10, KCNK13, KCNK5, KIAA1671, KIF14, KIF1A, KLHL35, LAGE3, LAMC3, LENG8, LMTK3, LRBA, LRRC55, LTB4R, LY86, MAB21L4, MARCHF8, MBTPS1, MCM2, MCM3, MGLL, MGMT, MIDEAS, MINK1, MLIP, MPPED1, MPRIP, MTA1, MTARC2, MTTP, MTUS2, MUC1, NADSYN1, NALF1, NAT10, NAXD, NCAPD3, NEDD9, NELFA, NFASC, NFIX, NFRKB, NOS1, NR2C2, NTM, NTRK3, NUP210, OSBP2, OSM, OTUD3, PABPN1, PALM3, PATZ1, PDCD1, PES1, PHEX, PHLPP1, PI4KA, PIWIL3, PLCG2, PLCL2, PLXNA1, PNPLA4, PPIL2, PPM1H, PPP1R26, PRAME, PRDM16, PRKAG2, PROSER1, PRRC2B, PSD2, PSEN2, PTGDS, PTGER1, PTPN7, PTPRJ, PTPRN2, RAI1, RALGDS, RARB, RBM19, REELD1, RGS3, RNF186, RPS6KA2, RSPH6A, RTL6, RXRA, SBF1, SCARA5, SEMA4B, SEPTIN9, SEZ6L, SH3TC1, SHANK2, SHROOM3, SLC22A1, SLC22A31, SLC25A33, SLIT3, SNED1, SNX29, SORCS2, SRMS, SSTR5, ST6GAL1, STARD10, STYX, SUSD5, SVIL, SYT2, SYT5, TAT, TBC1D2, TBL1X, TBX3, TBXAS1, TDRD9, TENM2, TEP1, TG, THRB, TMEM169, TMEM170A, TPH2, TPST2, TRAF3, TRIO, TRPV4, TSHZ2, TSPAN9, TTC7B, TTLL2, UBE2V2, UNC5CL, UROS, VIPR2, WDR5, WNT7A, WWOX, ZAP70, ZC3H3, ZMAT4, ZMIZ1, ZNF414, ZNF75D, ZNF775
Column: Table1.XLSX-Table_S2-Unnamed_1

Genes (814): AARD, ABCC6, ABHD16B, ABLIM2, ABO, ABR, ACAN, ACOT9, ACOXL, ACTL6B, ADAMTS13, ADAMTS17, ADAP1, ADARB2, ADCY1, ADD1, ADGRA1, ADGRA2, ADGRB1, ADGRG1, ADORA2A, ADRA2A, AFAP1, AFDN, AFF3, AFMID, AGAP1, AGO2, AGRN, AK1, AKAP13, ALG12, AMZ1, ANKMY1, ANO1, APLN, ARFGEF2, ARFIP1, ARHGAP22, ARHGAP45, ARHGEF10, ARHGEF10L, ARHGEF15, ARHGEF17, ARHGEF3, ARHGEF7, ARID4B, ARL8A, ARMC12, ARSG, AS3MT, ASAP1, ASB1, ASB10, ASB2, ASMT, ASPSCR1, ATG7, ATG9B, ATP13A2, ATP6AP1, ATP8B1, ATP9A, AXIN1, B4GALNT3, BARX2, BAZ2B, BCAS1, BCAS4, BCL2, BCL2L13, BCORL1, BCR, BIN1, BMP2K, BMP6, BOC, BOK, BRD1, BRD3, BRF1, BSN, BTBD16, C1QTNF2, C1QTNF5, C4A, C5AR2, C6orf132, CABP5, CACNA1C, CACNA1H, CACNA1S, CACNA2D3, CAMK2B, CAMSAP2, CAPN15, CARD11, CARM1, CASZ1, CBFA2T3, CBX4, CCBE1, CCDC88C, CCKBR, CD247, CD74, CD99L2, CDC42BPA, CDH22, CDH23, CDK5RAP2, CDR2L, CECR2, CELF4, CEP164, CEP170B, CEP43, CHCHD6, CHD7, CHGA, CHRNA1, CLEC16A, CLIP2, CLSTN2, CMTM6, CMTM7, CNDP2, CNIH3, COA8, COG1, COL14A1, COL17A1, COL27A1, COL4A1, COL4A2, COL5A1, COL8A1, COMT, CORO7, CPNE2, CPPED1, CRACD, CRACR2A, CRLF3, CROCC, CROCC2, CRTAC1, CRTC1, CSRP2, CTBP2, CTDP1, CTIF, CTNND1, CUX1, CWF19L2, D2HGDH, DAAM2, DAB2IP, DACT2, DAO, DAPK1, DBH, DDX17, DENND2A, DENND3, DEPDC5, DEPTOR, DGCR8, DGKD, DGKZ, DHX32, DISP2, DLGAP4, DNAH17, DND1, DOCK1, DOCK2, DOK5, DOK7, DPP6, DRC3, DST, DTX4, DXO, DYNC2I1, DYSF, EBF3, ECI2, EEFSEC, EEPD1, EFCAB12, EFCC1, EFEMP2, EFR3A, EGFL7, EGR3, EHD1, EHMT1, EIF2S2, EIPR1, ELF1, ELK3, ELMO2, ELOVL2, EMILIN1, EMILIN3, ENG, ENO1, ENTPD2, ENTPD8, EP400, EPHA2, EPHB4, EPS8L2, ERG, ERGIC1, ERI3, ERN1, ESYT1, EVL, F2RL1, F8, FAM107B, FAM124B, FAM131A, FAM163B, FAM193A, FAM20C, FAM222A, FAM234A, FAM53B, FARP2, FARS2, FAT2, FBLL1, FBLN1, FBLN2, FBN3, FBXL19, FBXO41, FES, FFAR3, FGD5, FHDC1, FIGNL2, FLNB, FMNL1, FNDC1, FNDC8, FOXJ1, FOXK1, FOXK2, FOXN1, FOXN3, FRMPD4, FSCN2, FTCD, FXYD7, FZD10, FZD2, GABRA5, GAL3ST1, GALNT17, GATA3, GCNT2, GDF7, GFPT2, GFRA1, GGT1, GGT5, GJB3, GLB1L2, GLB1L3, GLCCI1, GLG1, GLRX3, GMDS, GNA12, GNAT1, GNG12, GNG7, GPC1, GPC5, GPD1L, GPM6B, GPR50, GPR62, GRAMD1B, GRAMD4, GREB1, GRID2IP, GRIK3, GRM4, GSE1, GSTA3, GTF2IRD1, HDAC4, HDGFL2, HDLBP, HHATL, HIRA, HIVEP3, HMCN2, HMGB3, HNF1A, HNF4A, HOXA10, HOXB3, HPCAL1, HPD, HSPA1A, HSPB7, IBA57, ICE1, IFFO1, IFITM1, IFT140, IFT54, IGF1R, IGF2R, IGHMBP2, IGLON5, IGSF21, IKZF4, IL17RB, IL17REL, IL34, IL4I1, INAVA, ING5, INHBC, INPP1, INPP4A, INTS1, IPO9, IQSEC1, IQSEC3, ITGA11, ITGA4, ITGA9, ITGB4, ITGBL1, ITPK1, JADE3, JAG2, JPH3, KASH5, KAT2B, KCNA1, KCNB1, KCNH2, KCNJ15, KCNJ6, KCNK10, KCNK13, KCNK17, KCNQ1, KDELR1, KDM4B, KHDC3L, KIAA0232, KIAA0513, KIAA1671, KIF1A, KIF26A, KIFC3, KLF7, KLHL35, KRTCAP3, LAMB2, LANCL3, LAT, LCMT1, LEMD1, LGR4, LGR6, LHPP, LHX1, LIMS1, LINGO3, LOXHD1, LRCOL1, LRP4, LRRC55, LRRC74B, LRRC8A, LRRK1, LTBP1, LTBP3, LY86, LYL1, LYRM4, MAD1L1, MADD, MAFK, MAK, MAN2A1, MAP3K15, MAPK4, MAPK8IP3, MAPRE2, MARCHF8, MARK4, MBOAT2, MBP, MCF2L, MCM2, MDFI, MDGA1, MED15, MEF2A, MEGF6, MEI1, METRNL, MGLL, MGMT, MICAL3, MICALL1, MLLT6, MLPH, MLXIPL, MMP16, MOB2, MOSPD2, MPPED1, MPRIP, MRO, MS4A1, MSI2, MST1R, MT-CO1, MTA1, MTCL1, MTRF1, MTSS2, MTTP, MTX1, MXRA5, MXRA8, MYH10, MYH11, MYH14, MYO16, MYO18B, MYO5B, MYO7A, MYO9B, MYT1L, NAA10, NAT10, NAV2, NAXD, NBAS, NCAM1, NCOR2, NECTIN2, NEDD4L, NEURL1B, NFASC, NFATC1, NFATC2, NFIX, NHERF1, NKAPL, NMNAT2, NOP14, NOP53, NOTCH1, NOTCH4, NOTUM, NOVA2, NR1H3, NR2F1, NR5A2, NSD2, NT5DC2, NTM, NTN1, NTRK3, NUBP1, NUBP2, NUBPL, NUDT7, OBSCN, ODAD3, OGFOD3, OSBP2, OSBPL10, OSBPL5, OSBPL7, PACS2, PACSIN1, PACSIN2, PADI2, PADI3, PAK3, PALM, PAPPA, PASK, PAX2, PCNX2, PCOLCE, PCSK4, PDE10A, PEBP4, PES1, PHEX, PHF21A, PHF21B, PHLDB1, PIEZO1, PIGL, PIP5KL1, PITX1, PLCE1, PLCH2, PLEC, PLPP7, PLXNA1, PNMA2, PNPLA2, PNPLA4, POC1A, POLN, POU4F3, PPARGC1B, PPFIA1, PPIL2, PPM1E, PPM1F, PPM1H, PPP1R12B, PPP1R13L, PPP1R18, PPP2R5C, PRAF2, PRAME, PRELP, PREX1, PRG3, PRKAR1B, PRKCZ, PROZ, PRPH, PRR19, PRRT3, PRSS22, PSEN2, PSMC5, PSMD10, PTGER4, PTGIR, PTP4A3, PTPN21, PTPN7, PTPRC, PTPRE, PTPRF, PTPRH, PTPRJ, PTPRN2, PTPRS, PXDN, RAB11FIP4, RAB20, RAB40C, RAB44, RAI1, RALGPS1, RANBP1, RAP1B, RAP1GAP, RAPGEF1, RARB, RASAL1, RASGEF1C, RASIP1, RBM20, RBP1, RBP3, RBP7, RBSN, RCC1L, RFX1, RGL1, RGS3, RHOBTB3, RIMBP2, RIN3, RIPK1, RIPOR2, RIPOR3, RNF207, RNF39, RORA, RPL3L, RPS19BP1, RPS6KA3, RRBP1, RREB1, RSPH6A, RTL6, RTN4RL1, RXRA, S1PR4, SACK1E, SASH1, SBK1, SCARB1, SCUBE1, SDK1, SDK2, SEMA4B, SEMA6A, SENP3, SEPTIN9, SERINC3, SERPINA11, SERPINB8, SERTAD2, SEZ6L, SF3A1, SFI1, SFXN5, SGMS1, SH2B2, SH2D3C, SH3BP4, SH3TC1, SHANK2, SHB, SHC1, SIPA1, SIX3, SIX5, SLC12A5, SLC16A5, SLC19A3, SLC20A2, SLC29A1, SLC2A11, SLC34A3, SLC39A11, SLC41A3, SLC43A1, SLC45A4, SLC4A2, SLC4A3, SLC60A1, SLC6A12, SLC7A5, SLC8A2, SLC8A3, SLC9D1, SLIT3, SMARCB1, SMARCD3, SMCR8, SMOC2, SMOX, SMTN, SNED1, SNORC, SNTG2, SNX15, SORCS2, SORCS3, SOWAHD, SP6, SPDEF, SPEG, SPHK1, SPI1, SPRED3, SRC, SRRM4, SRXN1, SSTR1, ST14, STAB1, STARD10, STIMATE, STIP1, STK24, STK32C, STKLD1, STOX2, STXBP2, SULF1, SULF2, SVIL, SYMPK, SYNDIG1L, SYNGAP1, SYT2, TACC1, TAF3, TAFA5, TANC2, TAS1R2, TBC1D22A, TBKBP1, TBL1X, TBX2, TBX5, TEAD4, TENT4A, TENT5A, TEP1, TESC, TEX264, TEX29, TG, THAP4, THSD4, TIAM1, TLCD3A, TLE1, TLL2, TMEM184A, TMEM229B, TMEM232, TMEM240, TMEM43, TMEM47, TMX4, TNC, TNFRSF19, TNRC6B, TNS1, TNXB, TOR1B, TPCN1, TPO, TRABD2B, TRAF1, TRAF7, TRAP1, TRAPPC9, TRARG1, TRIM66, TRIO, TRPV4, TRRAP, TSGA10IP, TSHZ2, TSPAN9, TSPYL2, TTC16, TTC7B, TTLL10, TTLL2, TUBGCP3, TXNRD2, UBAC1, UBAC2, UBAP1L, UBASH3B, UBE2E2, UBE2L6, UBE2N, UBE3B, UBR4, UBXN11, UHRF1, ULK4, UPB1, UPF1, UQCC1, URB1, URM1, USH1G, USP36, USP49, UST, UVSSA, VARS1, VASP, VAV2, VDAC3, VOPP1, VSIG10L, VSX2, VWA8, WDR25, WDR4, WDR48, WNK4, WNT7A, WNT9B, WRAP73, WWOX, WWP2, XAB2, ZAP70, ZBTB49, ZC3H13, ZCCHC24, ZDHHC24, ZDHHC8, ZDHHC9, ZMAT4, ZMIZ1, ZMYND19, ZNF423, ZNF516, ZNF521, ZNF524, ZNF618, ZNF704, ZNF75D, ZNF771, ZNF787, ZNF862
Column: Table1.XLSX-Table_S5-Unnamed_1

Genes (134): ABLIM2, ADAMTS17, ADAP1, ADGRA2, AFF3, AGAP1, AGO2, ARHGEF10, ARHGEF3, ARHGEF7, ARSG, AXIN1, B4GALNT3, BMP6, BOK, C1QTNF2, CACNA1C, CACNA1H, CAMK2B, CAPN15, CARM1, CASZ1, CCDC88C, CDH23, CDK5RAP2, CHCHD6, CHGA, CLIP2, CMTM7, CNDP2, COL14A1, COL4A2, COL5A1, CRLF3, CROCC, CRTAC1, CRTC1, CUX1, DACT2, DDX17, DEPDC5, DGKD, DHX32, DPP6, EIPR1, ENTPD8, EP400, FBLN2, FBXO41, FNDC1, FOXK1, FSCN2, GABRA5, GGT1, GLB1L2, GLCCI1, GLG1, GPC1, GRM4, GSE1, HDGFL2, HNF1A, ICE1, IFT54, INTS1, IQSEC1, JAG2, JPH3, KAT2B, KCNK10, KCNK13, KIAA1671, KIF1A, KLHL35, LRRC55, LY86, MARCHF8, MCM2, MGLL, MGMT, MPPED1, MPRIP, MTA1, MTTP, NAT10, NAXD, NFASC, NFIX, NTM, NTRK3, OSBP2, PES1, PHEX, PLXNA1, PNPLA4, PPIL2, PPM1H, PRAME, PSEN2, PTPN7, PTPRJ, PTPRN2, RAI1, RARB, RGS3, RSPH6A, RTL6, RXRA, SEMA4B, SEPTIN9, SEZ6L, SH3TC1, SHANK2, SLIT3, SNED1, SORCS2, STARD10, SVIL, SYT2, TBL1X, TEP1, TG, TRIO, TRPV4, TSHZ2, TSPAN9, TTC7B, TTLL2, WNT7A, WWOX, ZAP70, ZMAT4, ZMIZ1, ZNF75D
Column: Table1.XLSX-Table_S7-Table_S7_Differentially_methylated_genes_in_both_CON_P_vs_CON_noP_and_MET_P_vs_MET_noP

Genes (155): ACOX3, ACSF3, ACVR2B, ADAMTS4, ADCK1, ADGRB3, ANGEL1, ANKRD53, ANO2, ARHGAP30, ARHGEF16, ARSB, ASAP2, ASIC2, ASIC3, ASPG, ATP11A, ATP1B1, ATXN1, BAHCC1, BAIAP2, BEGAIN, CACNA1I, CACNG3, CARS1, CARS2, CBLN2, CCDC85C, CDC42BPB, CDH13, CDPF1, CMIP, COL11A2, COL13A1, CPZ, CREB5, CSTF2, CTBP1, CTNNB1, CYB5R2, DCDC2C, DCLK3, DCUN1D2, DNM1, DPYD, DTNBP1, DUSP18, EEIG1, EHMT2, ELMOD2, ERMARD, ESPN, FA2H, FBH1, FBXW5, FOSB, FRMD6, GATA4, GFOD1, GFOD2, GPR143, GRID1, GRTP1, HIC1, HLX, HMCN1, HMG20B, IDUA, IRF9, JARID2, KBTBD12, KCNH8, KCNK5, KIF14, LAGE3, LAMC3, LENG8, LMTK3, LRBA, LTB4R, MAB21L4, MBTPS1, MCM3, MIDEAS, MINK1, MLIP, MTARC2, MTUS2, MUC1, NADSYN1, NALF1, NCAPD3, NEDD9, NELFA, NFRKB, NOS1, NR2C2, NUP210, OSM, OTUD3, PABPN1, PALM3, PATZ1, PDCD1, PHLPP1, PI4KA, PIWIL3, PLCG2, PLCL2, PPP1R26, PRDM16, PRKAG2, PROSER1, PRRC2B, PSD2, PTGDS, PTGER1, RALGDS, RBM19, REELD1, RNF186, RPS6KA2, SBF1, SCARA5, SHROOM3, SLC22A1, SLC22A31, SLC25A33, SNX29, SRMS, SSTR5, ST6GAL1, STYX, SUSD5, SYT5, TAT, TBC1D2, TBX3, TBXAS1, TDRD9, TENM2, THRB, TMEM169, TMEM170A, TPH2, TPST2, TRAF3, UBE2V2, UNC5CL, UROS, VIPR2, WDR5, ZC3H3, ZNF414, ZNF775
Column: Table1.XLSX-Table_S8-Unnamed_2

Genes (680): AARD, ABCC6, ABHD16B, ABO, ABR, ACAN, ACOT9, ACOXL, ACTL6B, ADAMTS13, ADARB2, ADCY1, ADD1, ADGRA1, ADGRB1, ADGRG1, ADORA2A, ADRA2A, AFAP1, AFDN, AFMID, AGRN, AK1, AKAP13, ALG12, AMZ1, ANKMY1, ANO1, APLN, ARFGEF2, ARFIP1, ARHGAP22, ARHGAP45, ARHGEF10L, ARHGEF15, ARHGEF17, ARID4B, ARL8A, ARMC12, AS3MT, ASAP1, ASB1, ASB10, ASB2, ASMT, ASPSCR1, ATG7, ATG9B, ATP13A2, ATP6AP1, ATP8B1, ATP9A, BARX2, BAZ2B, BCAS1, BCAS4, BCL2, BCL2L13, BCORL1, BCR, BIN1, BMP2K, BOC, BRD1, BRD3, BRF1, BSN, BTBD16, C1QTNF5, C4A, C5AR2, C6orf132, CABP5, CACNA1S, CACNA2D3, CAMSAP2, CARD11, CBFA2T3, CBX4, CCBE1, CCKBR, CD247, CD74, CD99L2, CDC42BPA, CDH22, CDR2L, CECR2, CELF4, CEP164, CEP170B, CEP43, CHD7, CHRNA1, CLEC16A, CLSTN2, CMTM6, CNIH3, COA8, COG1, COL17A1, COL27A1, COL4A1, COL8A1, COMT, CORO7, CPNE2, CPPED1, CRACD, CRACR2A, CROCC2, CSRP2, CTBP2, CTDP1, CTIF, CTNND1, CWF19L2, D2HGDH, DAAM2, DAB2IP, DAO, DAPK1, DBH, DENND2A, DENND3, DEPTOR, DGCR8, DGKZ, DISP2, DLGAP4, DNAH17, DND1, DOCK1, DOCK2, DOK5, DOK7, DRC3, DST, DTX4, DXO, DYNC2I1, DYSF, EBF3, ECI2, EEFSEC, EEPD1, EFCAB12, EFCC1, EFEMP2, EFR3A, EGFL7, EGR3, EHD1, EHMT1, EIF2S2, ELF1, ELK3, ELMO2, ELOVL2, EMILIN1, EMILIN3, ENG, ENO1, ENTPD2, EPHA2, EPHB4, EPS8L2, ERG, ERGIC1, ERI3, ERN1, ESYT1, EVL, F2RL1, F8, FAM107B, FAM124B, FAM131A, FAM163B, FAM193A, FAM20C, FAM222A, FAM234A, FAM53B, FARP2, FARS2, FAT2, FBLL1, FBLN1, FBN3, FBXL19, FES, FFAR3, FGD5, FHDC1, FIGNL2, FLNB, FMNL1, FNDC8, FOXJ1, FOXK2, FOXN1, FOXN3, FRMPD4, FTCD, FXYD7, FZD10, FZD2, GAL3ST1, GALNT17, GATA3, GCNT2, GDF7, GFPT2, GFRA1, GGT5, GJB3, GLB1L3, GLRX3, GMDS, GNA12, GNAT1, GNG12, GNG7, GPC5, GPD1L, GPM6B, GPR50, GPR62, GRAMD1B, GRAMD4, GREB1, GRID2IP, GRIK3, GSTA3, GTF2IRD1, HDAC4, HDLBP, HHATL, HIRA, HIVEP3, HMCN2, HMGB3, HNF4A, HOXA10, HOXB3, HPCAL1, HPD, HSPA1A, HSPB7, IBA57, IFFO1, IFITM1, IFT140, IGF1R, IGF2R, IGHMBP2, IGLON5, IGSF21, IKZF4, IL17RB, IL17REL, IL34, IL4I1, INAVA, ING5, INHBC, INPP1, INPP4A, IPO9, IQSEC3, ITGA11, ITGA4, ITGA9, ITGB4, ITGBL1, ITPK1, JADE3, KASH5, KCNA1, KCNB1, KCNH2, KCNJ15, KCNJ6, KCNK17, KCNQ1, KDELR1, KDM4B, KHDC3L, KIAA0232, KIAA0513, KIF26A, KIFC3, KLF7, KRTCAP3, LAMB2, LANCL3, LAT, LCMT1, LEMD1, LGR4, LGR6, LHPP, LHX1, LIMS1, LINGO3, LOXHD1, LRCOL1, LRP4, LRRC74B, LRRC8A, LRRK1, LTBP1, LTBP3, LYL1, LYRM4, MAD1L1, MADD, MAFK, MAK, MAN2A1, MAP3K15, MAPK4, MAPK8IP3, MAPRE2, MARK4, MBOAT2, MBP, MCF2L, MDFI, MDGA1, MED15, MEF2A, MEGF6, MEI1, METRNL, MICAL3, MICALL1, MLLT6, MLPH, MLXIPL, MMP16, MOB2, MOSPD2, MRO, MS4A1, MSI2, MST1R, MT-CO1, MTCL1, MTRF1, MTSS2, MTX1, MXRA5, MXRA8, MYH10, MYH11, MYH14, MYO16, MYO18B, MYO5B, MYO7A, MYO9B, MYT1L, NAA10, NAV2, NBAS, NCAM1, NCOR2, NECTIN2, NEDD4L, NEURL1B, NFATC1, NFATC2, NHERF1, NKAPL, NMNAT2, NOP14, NOP53, NOTCH1, NOTCH4, NOTUM, NOVA2, NR1H3, NR2F1, NR5A2, NSD2, NT5DC2, NTN1, NUBP1, NUBP2, NUBPL, NUDT7, OBSCN, ODAD3, OGFOD3, OSBPL10, OSBPL5, OSBPL7, PACS2, PACSIN1, PACSIN2, PADI2, PADI3, PAK3, PALM, PAPPA, PASK, PAX2, PCNX2, PCOLCE, PCSK4, PDE10A, PEBP4, PHF21A, PHF21B, PHLDB1, PIEZO1, PIGL, PIP5KL1, PITX1, PLCE1, PLCH2, PLEC, PLPP7, PNMA2, PNPLA2, POC1A, POLN, POU4F3, PPARGC1B, PPFIA1, PPM1E, PPM1F, PPP1R12B, PPP1R13L, PPP1R18, PPP2R5C, PRAF2, PRELP, PREX1, PRG3, PRKAR1B, PRKCZ, PROZ, PRPH, PRR19, PRRT3, PRSS22, PSMC5, PSMD10, PTGER4, PTGIR, PTP4A3, PTPN21, PTPRC, PTPRE, PTPRF, PTPRH, PTPRS, PXDN, RAB11FIP4, RAB20, RAB40C, RAB44, RALGPS1, RANBP1, RAP1B, RAP1GAP, RAPGEF1, RASAL1, RASGEF1C, RASIP1, RBM20, RBP1, RBP3, RBP7, RBSN, RCC1L, RFX1, RGL1, RHOBTB3, RIMBP2, RIN3, RIPK1, RIPOR2, RIPOR3, RNF207, RNF39, RORA, RPL3L, RPS19BP1, RPS6KA3, RRBP1, RREB1, RTN4RL1, S1PR4, SACK1E, SASH1, SBK1, SCARB1, SCUBE1, SDK1, SDK2, SEMA6A, SENP3, SERINC3, SERPINA11, SERPINB8, SERTAD2, SF3A1, SFI1, SFXN5, SGMS1, SH2B2, SH2D3C, SH3BP4, SHB, SHC1, SIPA1, SIX3, SIX5, SLC12A5, SLC16A5, SLC19A3, SLC20A2, SLC29A1, SLC2A11, SLC34A3, SLC39A11, SLC41A3, SLC43A1, SLC45A4, SLC4A2, SLC4A3, SLC60A1, SLC6A12, SLC7A5, SLC8A2, SLC8A3, SLC9D1, SMARCB1, SMARCD3, SMCR8, SMOC2, SMOX, SMTN, SNORC, SNTG2, SNX15, SORCS3, SOWAHD, SP6, SPDEF, SPEG, SPHK1, SPI1, SPRED3, SRC, SRRM4, SRXN1, SSTR1, ST14, STAB1, STIMATE, STIP1, STK24, STK32C, STKLD1, STOX2, STXBP2, SULF1, SULF2, SYMPK, SYNDIG1L, SYNGAP1, TACC1, TAF3, TAFA5, TANC2, TAS1R2, TBC1D22A, TBKBP1, TBX2, TBX5, TEAD4, TENT4A, TENT5A, TESC, TEX264, TEX29, THAP4, THSD4, TIAM1, TLCD3A, TLE1, TLL2, TMEM184A, TMEM229B, TMEM232, TMEM240, TMEM43, TMEM47, TMX4, TNC, TNFRSF19, TNRC6B, TNS1, TNXB, TOR1B, TPCN1, TPO, TRABD2B, TRAF1, TRAF7, TRAP1, TRAPPC9, TRARG1, TRIM66, TRRAP, TSGA10IP, TSPYL2, TTC16, TTLL10, TUBGCP3, TXNRD2, UBAC1, UBAC2, UBAP1L, UBASH3B, UBE2E2, UBE2L6, UBE2N, UBE3B, UBR4, UBXN11, UHRF1, ULK4, UPB1, UPF1, UQCC1, URB1, URM1, USH1G, USP36, USP49, UST, UVSSA, VARS1, VASP, VAV2, VDAC3, VOPP1, VSIG10L, VSX2, VWA8, WDR25, WDR4, WDR48, WNK4, WNT9B, WRAP73, WWP2, XAB2, ZBTB49, ZC3H13, ZCCHC24, ZDHHC24, ZDHHC8, ZDHHC9, ZMYND19, ZNF423, ZNF516, ZNF521, ZNF524, ZNF618, ZNF704, ZNF771, ZNF787, ZNF862
Column: Table1.XLSX-Table_S9-Unnamed_1

Genes (1197): AARD, ABCC1, ABCC6, ABCG1, ABHD12, ABL1, ABLIM2, ABLIM3, ABR, ABTB3, ACAN, ACO2, ACOT11, ACOT9, ACOX2, ACOX3, ACOXL, ACTL6B, ACTN1, ACTN4, ADAMTS17, ADAMTSL2, ADAMTSL3, ADAMTSL5, ADAP1, ADAP2, ADARB2, ADCK1, ADCY3, ADCY7, ADGRA2, ADGRB1, ADGRB3, ADGRD2, ADGRG1, ADGRG5, ADRA2A, ADRA2C, ADRM1, AFAP1, AFDN, AFF2, AFF3, AFMID, AGAP1, AGBL2, AGO2, AHNAK, AIF1L, AIFM3, AJM1, AKAP13, AKT2, ALAD, ALDH1A3, ALDH4A1, ALOX15, ALPL, AMBRA1, AMH, ANKRD35, ANKRD53, ANKRD6, ANKS1B, ANO2, ANO9, ANOS1, ANXA11, AP1B1, APLP1, ARAP1, ARAP2, ARC, ARF1, ARFGEF2, ARHGAP22, ARHGAP23, ARHGAP25, ARHGAP27, ARHGAP32, ARHGEF10L, ARHGEF15, ARHGEF16, ARHGEF17, ARHGEF19, ARHGEF2, ARHGEF3, ARHGEF4, ARHGEF7, ARHGEF9, ARID3B, ARL6IP4, ARNT2, ARPC1A, ARSB, ARSG, ARVCF, ASAP2, ASB2, ASCC2, ASMT, ASPG, ASTN2, ATG9B, ATP10D, ATP11A, ATP13A2, ATP1A3, ATP1B1, ATP2A3, ATP2B2, ATP2B4, ATP6V0D2, ATP8B1, ATP9A, ATXN1, B4GALNT1, B4GALNT3, B4GALNT4, BAG1, BAHCC1, BAIAP2L2, BAZ2B, BCAR1, BCAR3, BCAS1, BCAS4, BCL2, BCL2L13, BCL3, BCORL1, BEX3, BIN1, BMP2K, BMP6, BMPR1A, BOC, BOK, BRD3, BSN, BTD, BTN1A1, C1QTNF2, C1QTNF5, C1QTNF7, C6orf132, CA9, CABIN1, CACNA1C, CACNA1H, CACNA1I, CACNG3, CACNG5, CAMK2B, CAMSAP2, CANT1, CAPN15, CAPZB, CARD10, CARD11, CARS1, CASK, CASP6, CASZ1, CAVIN1, CBFA2T3, CBLN2, CCBE1, CCDC17, CCDC40, CCDC88C, CCKBR, CCR6, CD247, CD34, CD74, CD81, CD82, CDC42BPA, CDC42BPB, CDC42EP5, CDH22, CDH23, CDH3, CDH4, CDK3, CDK5RAP2, CDPF1, CDR2L, CDS1, CDX1, CEBPE, CECR2, CELF3, CELF4, CELSR1, CEP164, CEP170B, CEP43, CERCAM, CFAP61, CFD, CHCHD6, CHD3, CHD6, CHD7, CHGA, CHIC2, CHST1, CHST7, CINP, CISH, CLCF1, CLCN2, CLEC16A, CLSTN2, CLSTN3, CMIP, CMTM7, CNDP2, CNFN, CNIH2, CNKSR2, CNTN2, COL13A1, COL14A1, COL17A1, COL1A2, COL4A1, COL4A2, COL5A1, COL6A2, COL6A6, COL8A1, COLEC11, COPE, COPG2, COQ8B, CORO2B, COX10, CPAMD8, CPNE2, CPPED1, CPT1B, CRACD, CRACR2A, CRB2, CRHR1, CRIM1, CRLF3, CROCC, CROCC2, CRTAC1, CRTC1, CRYBG2, CSDC2, CSF1, CSGALNACT1, CSMD1, CSRP1, CTBP1, CTBP2, CTIF, CTPS2, CTU2, CUBN, CUX1, CUX2, CX3CR1, D2HGDH, DAAM2, DACT2, DAGLA, DAO, DBH, DBN1, DCAF5, DCLK3, DCPS, DENND2B, DENND3, DGKD, DGKK, DGKZ, DHRS12, DHX8, DISP2, DKK3, DLGAP4, DLX4, DNAH17, DNAH2, DNMT3A, DOC2B, DOCK1, DOP1A, DOP1B, DPF3, DPP6, DPYD, DPYSL2, DRC12, DRC3, DSCAM, DSTN, DTNBP1, DTX2, DTX4, DXO, DYNC2I1, EBF2, EBF3, ECE1, ECI2, EEFSEC, EEIG1, EEPD1, EFCAB6, EFEMP2, EFNA5, EFNB3, EFR3A, EGR3, EHD2, EHF, EHMT1, ELMOD2, ELN, ELOVL2, ELOVL6, EMILIN3, EML3, ENGASE, ENO1, ENOX1, EPHA8, EPHB2, EPHB4, EPN2, EPS15L1, EPS8L1, EPS8L2, EPS8L3, ERGIC3, ERN1, ESAM, ESPNL, ESS2, EVA1B, EVI5L, EVPL, EVX2, EXD3, EXOC3L4, EXTL1, F13A1, FAM107B, FAM120B, FAM131A, FAM163B, FAM20A, FAM20C, FAM222A, FAM234A, FAM53B, FARP2, FARS2, FAT2, FAT3, FBLN1, FBLN2, FBN3, FBXL19, FBXO15, FBXO21, FBXO39, FBXO41, FBXW5, FCSK, FFAR3, FGD5, FGF16, FHDC1, FHIP2A, FHL3, FKBP15, FLNB, FLNC, FOSB, FOXD3, FOXN3, FRMD6, FRMPD3, FRMPD4, FSCN2, FTCD, FUT7, FZD2, FZR1, GADL1, GALNT10, GALNT17, GALNT2, GAS6, GATA2, GATB, GBA3, GCNT2, GFOD1, GFOD2, GFPT2, GFRA1, GGT5, GLB1L2, GLG1, GLIS1, GLRX3, GMDS, GMFB, GNA12, GNAS, GNG12, GNG7, GNPAT, GPC1, GPC4, GPD1L, GPR179, GPR26, GPR37L1, GPR50, GPR62, GPRC5C, GPSM1, GRAMD1B, GRAMD4, GREB1, GREB1L, GREM1, GRIK4, GSE1, GSTA3, GSTO2, GUCY2C, H1-8, HAPLN3, HAS3, HCFC1, HDAC10, HDGFL2, HDLBP, HELZ, HGS, HHATL, HHIPL1, HIP1R, HIVEP3, HLCS, HMCN1, HMCN2, HMGA1, HMGB3, HNF1A, HOXA10, HOXA3, HOXC13, HPCAL1, HPD, HPN, HPS4, HSD17B14, HSPA12B, IBA57, ICAM5, IDUA, IFFO1, IFI6, IFITM1, IFNGR2, IFT140, IFT54, IGF1R, IGF2R, IGHMBP2, IGLON5, IGSF21, IKZF4, IL10RA, IL11RA, IL17REL, IL34, IL4I1, ING5, INHBC, INPP5A, INSL3, INTS10, INTS3, IPO11, IQANK1, IQCE, IQSEC1, IQSEC3, IRF2BPL, IRF9, IRGQ, IRX1, ISG20, ITGA7, ITGB4, ITPK1, ITPKB, ITPR3, JADE3, JAG2, JAKMIP3, JARID2, JAZF1, JPH3, JPT2, KANK3, KAT2B, KAT8, KBTBD12, KCNA1, KCNAB2, KCNB1, KCNH2, KCNK10, KCNK13, KCNK5, KCNQ1, KCNQ4, KCNT1, KDELR1, KDM4A, KDM4B, KHNYN, KIAA0232, KIAA0753, KIAA0930, KIAA1549, KIAA1671, KIF1A, KIF26A, KIF7, KIRREL3, KLC4, KLF2, KLF7, KLHL22, KLK11, KMT5C, KNOP1, KREMEN1, KRTCAP3, LAD1, LAGE3, LAMA5, LAMB2, LANCL3, LAT, LCMT1, LENG8, LGI4, LGR4, LGR6, LHPP, LHX1, LHX9, LINGO3, LMTK2, LMX1B, LONP1, LOXL1, LPCAT1, LRBA, LRRC1, LRRC55, LRRC7, LRRFIP1, LRRK1, LRRN4, LRSAM1, LSP1, LTBP1, LTBP2, LTBP3, LY86, LYRM4, MAB21L4, MACROD1, MAD1L1, MAFK, MAGI1, MAML2, MAML3, MAMLD1, MAN2A1, MAP2K6, MAP3K15, MAP3K6, MAP7D1, MAPK8IP2, MAPK8IP3, MAPRE2, MAPT, MARCHF10, MARCHF6, MARK3, MARK4, MBNL3, MBOAT2, MBTPS1, MCF2L, MCM2, MCM3, MCOLN1, MDFI, MEGF11, MEI4, MEX3A, MEX3B, MFAP2, MFAP4, MFSD12, MGLL, MGMT, MICAL3, MICALL1, MICALL2, MICOS10, MINK1, MIPEP, MLIP, MLST8, MLXIPL, MMP16, MN1, MOB3C, MORN1, MPP3, MPPED1, MS4A1, MSH5, MSI2, MSLN, MT-CO1, MTA1, MTARC2, MTCL1, MTMR1, MTMR12, MTTP, MTUS2, MUC1, MXD4, MXRA5, MXRA8, MYBPC2, MYH10, MYH11, MYH14, MYLK2, MYLK4, MYO16, MYO18B, MYO6, MYO7A, MYORG, MYT1L, MZF1, NAA40, NAB2, NACC2, NADSYN1, NAPA, NAT10, NAV2, NAXD, NBAS, NCAPD3, NCF2, NCLN, NCOA2, NCOR1, NCOR2, NCS1, NDE1, NECTIN1, NEDD4L, NEDD9, NEK8, NELFA, NEU2, NEURL1, NEURL1B, NF2, NFASC, NFATC1, NFATC2, NFATC4, NFIX, NFRKB, NHERF1, NHLRC1, NHLRC4, NKD1, NKPD1, NKX2-1, NLRP5, NMT2, NOL4L, NOP14, NOS1, NOVA2, NPDC1, NPHP4, NPNT, NPR1, NR1H3, NR4A2, NRK, NRTN, NRXN2, NRXN3, NSD2, NSMF, NTF3, NTN1, NTNG2, NUBP1, NUBP2, NUP210, NYAP1, NYX, OBSCN, OLIG3, OPRD1, OR5C1, OSBPL10, OSBPL7, OSGIN1, OTOF, P3H3, PABPC1L, PACS2, PACSIN2, PADI2, PAK1, PAK3, PAPPA, PAQR6, PARD3, PARP1, PARP8, PARVB, PASK, PATZ1, PAX2, PAX7, PC, PCDHGC3, PCOLCE, PCSK4, PDE3A, PDIA4, PEPD, PER2, PFKFB3, PGS1, PHACTR3, PHEX, PHF21B, PHLDA2, PHOSPHO1, PHOX2A, PIEZO1, PIEZO2, PIGL, PIGQ, PIK3AP1, PIP5K1C, PITPNA, PITPNM2, PIWIL3, PLCD1, PLCG2, PLCH1, PLCH2, PLCL2, PLEKHA6, PLIN3, PLPP5, PLPP7, PLPPR3, PLXNA1, PLXNA2, PLXND1, PNLDC1, PNMA2, PNMT, PNPLA2, PNPLA4, PNPLA7, POC1A, PODXL2, POLN, POLR3E, POMGNT1, POMT1, POU2F2, PPARD, PPFIA1, PPM1E, PPM1H, PPP1R12B, PPP1R12C, PPP1R18, PPP1R26, PPP1R3F, PPP1R7, PPP6R1, PRAF2, PRAME, PRDM1, PRDM16, PRELP, PREP, PREX1, PRG3, PRKAG2, PRKAR1B, PRKCA, PRKCZ, PROZ, PRRC2B, PSD2, PSD3, PSEN2, PSMD4, PTGES, PTGIR, PTGIS, PTGR3, PTGS1, PTK2, PTP4A3, PTPN3, PTPN5, PTPN7, PTPRF, PTPRJ, PTPRN2, PXDN, PXN, RAB11FIP3, RAB11FIP4, RAB40C, RAB44, RABEP2, RACGAP1, RADIL, RAI1, RALA, RALYL, RANBP1, RAP1B, RAPGEF1, RAPGEFL1, RASAL3, RASSF7, RBFOX3, RBM19, RBM20, RBM47, RCC1L, REC114, REV1, RFX1, RGL3, RGS20, RGS3, RGS6, RGS7, RHBDF2, RIMBP2, RIN2, RIPK4, RIPOR2, RIPOR3, RIPPLY3, RNF216, RNF39, RPL13, RPL3L, RPS19BP1, RPS6KA2, RPS6KA5, RRBP1, RREB1, RSPH6A, RTL6, RTN4RL1, RXRA, RYR1, SAMM50, SASH1, SBK1, SCAF1, SCARB1, SCARF2, SCML2, SCN5A, SCUBE1, SDK1, SDK2, SEMA3B, SEMA4B, SEMA5B, SEPTIN9, SERINC3, SERPINB8, SEZ6, SEZ6L, SF3A1, SFI1, SFXN5, SGSM1, SH2B2, SH2D5, SH3BGR, SH3BP4, SH3PXD2A, SHANK1, SHANK2, SHB, SHC1, SHH, SHISA7, SHISAL1, SIK2, SIPA1L1, SIRAL2, SIX3, SLC13A5, SLC20A2, SLC22A1, SLC22A16, SLC22A31, SLC25A33, SLC25A42, SLC25A5, SLC29A3, SLC34A2, SLC35E4, SLC35G1, SLC39A11, SLC41A3, SLC43A1, SLC45A4, SLC49A3, SLC4A3, SLC4A7, SLC6A3, SLC6A6, SLC8A3, SLC9D1, SLCO2A1, SLIT1, SLIT3, SMAD6, SMARCB1, SMARCD3, SMOC2, SMURF1, SNED1, SNTB1, SNTG2, SNX29, SOD3, SORBS1, SORCS2, SORCS3, SOX30, SOX9, SP2, SPATA21, SPECC1L, SPEG, SPI1, SPIDR, SPON1, SPRED3, SRMS, SRPX, SRRM4, SSBP3, SSH1, SSTR5, ST14, ST18, ST3GAL4, ST6GALNAC6, ST8SIA3, STARD10, STARD4, STK24, STK32C, STKLD1, STPG1, STRN4, STS, STXBP2, SULF2, SULT2B1, SUSD2, SVIL, SYMPK, SYNDIG1L, SYT2, SYT5, SYT7, TACC1, TACC2, TALDO1, TAMALIN, TANGO2, TBC1D10A, TBC1D14, TBC1D22A, TBC1D5, TBC1D8, TBL1X, TBX10, TBX2, TBX4, TBXA2R, TCF4, TCF7L2, TDRD9, TEAD4, TENM2, TENM4, TENT5A, TEP1, TESMIN, TEX29, TGFB3, TH, THAP4, THOC5, THTPA, TLE1, TM7SF2, TMCO4, TMEM102, TMEM132A, TMEM132D, TMEM145, TMEM161A, TMEM169, TMEM170A, TMEM170B, TMEM184A, TMEM200C, TMEM229B, TMEM43, TMEM44, TMEM86B, TMEM88, TMEM94, TMX4, TNC, TNFRSF11A, TNFRSF6B, TNFSF9, TNK1, TNNT3, TNRC18, TNS1, TNS2, TNXB, TOP1MT, TOR1B, TP53I11, TPCN1, TPO, TPST2, TRAF1, TRAF2, TRAF4, TRAPPC10, TRAPPC9, TRERF1, TRIM26, TRIM46, TRIM66, TRIP6, TRMT44, TRPV4, TRPV5, TSC22D3, TSEN2, TSGA10IP, TSHZ1, TSHZ2, TSNARE1, TSPAN5, TSPAN9, TSPOAP1, TTC22, TTC7B, TTLL10, TTLL2, TTYH2, TXNRD3, UBAC2, UBE2E2, UBL7, UBTF, UBXN11, UCP2, UCP3, UGT1A1, ULK4, UNC5A, UNC5CL, UNC93B1, UPB1, UPF1, UQCC1, UROC1, USB1, USH1G, USP3, USP31, USP35, USP7, UVRAG, UVSSA, VAC14, VANGL2, VASP, VAV2, VDR, VEGFB, VOPP1, VSIG10L, VWA8, VWF, WDR1, WDR20, WDR25, WDR4, WDR48, WDR5, WDR86, WIPI1, WNK4, WNT5A, WNT7A, WNT9B, WSCD1, WWOX, YTHDF3, YWHAH, ZAP70, ZBED3, ZBED4, ZBTB16, ZBTB20, ZBTB46, ZC3H13, ZFAT, ZFPM1, ZMAT4, ZMIZ1, ZMYND8, ZNF274, ZNF276, ZNF385D, ZNF423, ZNF503, ZNF512B, ZNF524, ZNF598, ZNF608, ZNF648, ZNF704, ZNF746, ZNF75D, ZNF787, ZNF862, ZSWIM3, ZSWIM9, ZYX
Column: Table1.XLSX-Table_S10-Unnamed_1

Paper: PMC10847534 (part 1 of 2)
